Paper: PMC6520855
Source: Rummagene, which extracts columns of genes from supplementary tables. Genes are given as human symbols even where the study used another organism, and not in the table's order.

Column: cancers-11-00449.nxml--Protein_Kinases
Caption: cycle progression [137]. These findings suggest a positive modulation of HH pathway by JNK (**Table 1**)  Protein kinases involved in the regulation of HH pathway in mammalianPKACK1GSK3βGRK2CK2DYRK1A/1BDYRK2ERK1/2AKTS6K1PKCα, δaPKCι/λAMPKULK3PFTK1ILKRIOK3NEK2ALKB1PLK1MEKK1MEKK2/3MAP3K10JNK
Genes (14): AKT1 CDK14 DYRK2 GRK2 ILK MAP3K1 MAP3K10 MAPK8 NEK2 PLK1 RIOK3 RPS6KB1 STK11 ULK3
